Paper: PMC9703794
Gene lists read by software from the paper's tables and supplementary files (Rummagene). Names were converted to human gene symbols, whatever the organism studied; row order is not kept.

Column: 40246_2022_Article_431.nxml--Top_differentially_central_genes_between_lesional_and_non-lesional_networks
Caption: the non-lesional network while they show a lower centrality in the lesional one (Table **2**)  Top ten differentially central genes (DCG) between the lesional and the non-lesional networkIHHAQP9ITGB8CD55CMA1SRPK3ITPR1TUBGCP3SYCP2NMB
Genes (10): ITPR1, IHH, SYCP2, NMB, AQP9, TUBGCP3, SRPK3, CMA1, CD55, ITGB8
